Gene lists read by software from the paper's tables and supplementary files (Rummagene). Names were converted to human gene symbols, whatever the organism studied; row order is not kept.

Genes (1971): SNRPN, FGFR3, HES1, TLN2, IQSEC2, CCDC86, POLD4, MFGE8, AP4B1, CAMKK2, CARD11, USO1, LAMTOR3, HES3, SGTA, DIDO1, AHNAK, ETS1, RYK, PTGFRN, AXIN2, FOXD3, LMNA, MGST2, IL13RA1, CHST4, ABHD4, JUN, PYGM, PGBD5, SP5, PELI2, PPP3CA, GPR151, B9D1, SEMA6A, ARHGEF3, NUP210, CST1, TM2D3, SLC47A1, WDTC1, ZNF443, SMYD2, SLC26A11, GJC1, MEF2B, DUSP10, PHLPP1, ME1, RAMP1, TMEFF1, FAM174B, LRP10, LMNB1, IVNS1ABP, ACSS2, SPIB, LYRM9, ATF7IP2, MPG, TPD52, ADAMTS18, IFT70A, HOOK3, SLC35G2, PDK3, SPRY4, CEMIP2, SPATA16, MDFIC, SYT14, ALDH3A2, CHST2, NR2C2AP, HSPG2, FOSL1, ELP6, LAPTM4B, WDR18, CDA, IRX2, CIPC, CLDN10, RAB18, EFNA2, RPS25, BMP2, CCPG1, KDSR, TNNC1, TTC39C, KIFC3, ARHGAP1, RASA3, EDEM2, DLG5, EVX1, SNCB, FAR2, PRSS2, ACAT2, TMT1B, AGO3, ENSA, BLVRB, SMAD6, SNAI3, RRAGD, TAFA4, EGLN1, HEBP2, LHFPL4, NALF2, NUAK1, SERTAD4, SDHAF1, VPS13B, PRSS1, TCEA2, COPB2, ROR1, TADA2B, NR2F6, REX1BD, TCHP, STEAP3, JCAD, FGF8, PHLDB2, ARHGEF26, LHFPL6, SUMO4, RELL2, TAGLN, QRFPR, SPCS3, PIP5KL1, ZNF235, MT2A, VCAN, BCAR3, PHF10, DUSP4, CRIP3, PGS1, KCNG1, GNAL, DDX49, SHCBP1, TTC3, FAM222A, NRARP, ISOC1, KITLG, IFITM1, PPM1D, EFNB2, MYORG, MBNL1, SMO, FGFBP3, PRSS48, CLIP1, MAP3K3, IER3, CAMKV, SCYL3, ATP1A2, FAM110C, UTP14A, TXLNG, FOXK1, PIK3R3, MYC, TAS2R46, PPFIBP1, MKI67, CDH11, CCR7, EHBP1, RNF13, ANP32B, ARSK, ZSCAN2, CHP2, MANBAL, ATP1A3, RARRES2, CPXM1, PDZRN3, ISOC2, SPATA20, HLCS, ORAI2, PVR, KDELR2, PRPS1, CXorf38, SP6, ZNF789, ZNF579, ADAMTS1, FOXP4, AGO4, TRIB1, MIMS1, YAF2, TMEM115, BAHD1, PLAGL1, RREB1, MOBP, BMI1, PCDH20, ABCG2, MZT1, N4BP3, RAI14, BTBD17, NAGS, VAMP8, METTL27, ZBTB42, SLC7A2, CNMD, ZNF573, FST, LTA4H, FZD8, OSBPL10, AGPAT3, EIF5A2, SLIT2, RAB11FIP4, HAPLN3, CACNG8, S100A11, NKD1, IFT46, PDE9A, B4GALNT3, TMEM177, PDE4B, HTR3A, TMEM158, KHK, LARGE2, LONRF1, SPC24, USP53, B4GALT1, CLEC16A, HSPA1B, ADAMTS8, TIPARP, LRFN5, RRP12, GLI1, EPHA2, BDNF, SRSF8, LYSET, ADGRG2, RAB14, ASB3, CLDN3, TERF2IP, FOXB1, ERLEC1, KAT7, EXOC7, PSKH2, JADE1, GAD1, NACC2, PHB2, PDLIM7, TNNI3, NLGN1, LOC728743, RAB27A, MANEA, OPA3, HHEX, MAZ, SLF1, GSDMD, SLITRK4, ZNF611, ZBTB4, IGSF21, DPYSL3, SMAD7, THOC3, UACA, FHL1, EFNB3, HCFC1R1, HOMEZ, GADD45G, TRAIP, FRAT2, BRD10, CD1D, TRIML2, RAPGEF5, SNX16, OGFR, TAP2, SNAPC4, DRAXIN, BAG2, BOLA1, SCAMP1, UCP2, SHTN1, ATXN7L1, PITX2, DPH7, CDK20, RGMB, MOB3B, SLFN13, GRIA4, MTCL3, PABPC4L, DTWD2, FAM117A, ANKRD6, IFI16, MDP1, SYT13, AKAP13, TRIM36, CARD10, SOX3, BBS7, ZNF81, HMSD, ZNF664, RTN2, SEC14L1, TMEM154, SEH1L, LRFN4, CHST15, ALG1, SLC7A3, SAMD3, SRM, ACHE, VAMP5, SHISA2, UBE2D2, CYP2R1, ANXA3, RTL6, SORT1, PWWP2A, SCAMP5, SPCS2, KCNG3, C1D, TBC1D31, ELMO1, FKBP14, ETV1, ABCA1, TBXT, SERPINE1, GEMIN8, NEMF, GTF2A1, PLSCR1, ITM2B, PPP1R15A, VRK3, LSS, GSTO1, WLS, ZSWIM6, PANX1, NFU1, MAL2, TBC1D4, AHDC1, SPRY2, ADRA2B, ELFN1, PEBP1, PDK1, TRAPPC13, FAM20A, ZNF7, PPM1J, CHRDL1, TNC, MFAP3L, UNC13A, GRM4, SGK1, MAP7D1, PTN, MED14, ENTREP1, FOXA1, STMN2, GCNT2, HAS3, KLK8, PCDH7, RIMS4, SANBR, CHGA, ZNF775, ZSCAN16, ADCY1, CENPU, FEZ2, NTN4, TMTC1, MAD2L2, TSPAN12, NET1, ARHGAP45, SOCS1, CAPN2, TBC1D9, IL6ST, LRRN1, KRT19, STK16, LHX1, E2F1, EFNA5, INPP5D, TCF7L1, NABP2, SNX33, ZNF621, CEP55, YIPF4, LRIG1, RUSF1, TSPAN18, SLC38A5, RAB20, DDX51, TAF10, PRKD3, DIAPH2, SYNGAP1, FZD1, WASHC3, THBS1, S100Z, MTCL2, MZT2B, PEF1, ATPAF2, B3GALT1, BAHCC1, GPR27, DHRS7B, SCFD1, CCDC24, AIF1L, ANO8, TTPAL, GDPD2, ARL6IP1, G6PD, FADD, ASF1B, INHBE, RASGEF1B, TRIM5, SAPCD2, ATL2, MSC, EPHB1, GALNT10, PMVK, PC, NIPA1, SVIL, ARHGAP24, TRPC4, TP53INP2, ANXA6, RTL8A, SPATA6, C1R, KLHDC7A, PCYOX1, ARID3A, TUBGCP6, IL33, JAKMIP1, CD52, ARL4C, CNTNAP2, SYT2, NAA40, LMCD1, ZNF610, GUCY1B1, CXCL6, GRB10, PCDH1, JUND, MAML3, MMP17, BBC3, PABIR1, PREX1, PRDM14, TOM1L1, ZBTB3, KIF7, RESF1, RIF1, PPP2R2B, TRIOBP, DPPA5, CNGA4, AMDHD2, LUC7L, OLFML2A, MRPS34, SAT1, PTPRM, PNPLA6, CAP2, HPDL, PDE4DIP, SRSF12, EIF5B, ARSB, BLOC1S1, CCDC141, NXPE3, ZNF696, ZNF470, MRPL53, UQCC6, YIPF5, SRRM3, SLC5A9, RBIS, GPD2, ZNF768, ERAL1, ABTB3, SNIP1, SAP30, EPHB3, PPFIBP2, ITPRIPL2, CA2, GLB1, PKIG, HESX1, ANKRD33B, BSCL2, HTR7, TM7SF2, SLC39A8, CDC42EP1, MYL6B, EFS, PREP, NOL6, PDSS1, DUSP16, DENND1A, TCP11L2, TTC39B, ADCY7, NFS1, PROKR2, RANGRF, BEX4, ATP6V1C2, YWHAG, RNF138, CD9, LHFPL2, RFK, FAM171B, CRABP2, FXYD2, UBE2L6, PDE1B, ARHGEF10L, LGALS3, C18orf21, WDR7, CNKSR3, ATG9A, TRMT2A, TSHZ3, RFLNB, EFCAB10, RBM19, TMSB10, PRKAA2, MAPK7, DNMT3B, GRAMD1B, OSBPL3, LPP, FLRT2, UNC5D, MAGOHB, CTDSPL, SHANK2, NTHL1, ZNF516, MCM5, MIXL1, SYNE2, PPM1E, SH2D2A, MYL7, REST, BABAM2, OLFML2B, MRAP2, TRERF1, MARS2, MAOA, LEPROTL1, RNASET2, DDT, SLC1A3, PLAAT5, WFDC2, ARHGAP42, RNF19A, TMEM38B, SIPA1L2, BCOR, WARS2, ANKRD13B, DLC1, SCN8A, GRPR, SLC40A1, FZD4, IMPA1, ZNF398, GLDC, MSX1, TSPEAR, SPART, ACTA1, CTH, REEP4, COBL, FLNC, NKAPD1, KCTD6, KDM2B, EPHA7, TMEM151B, CUEDC1, EGFL8, CBX6, GLT1D1, NGLY1, PBRM1, VWA8, JPH4, TRMT9B, TES, MRPS22, LINGO1, RIPOR2, MSX2, RET, PSIP1, SLC30A3, MRPS17, TLE1, PRODH, NFKBIA, OSTM1, CALCR, H1-0, EVI5L, IFITM3, STAC2, NXN, KCNJ2, STK38L, VARS2, KRT8, INSR, RFX1, PDLIM5, NKX1-2, PLA2G3, PNRC1, RHOBTB3, C12orf57, FOXP1, CENPC, RPL22L1, GPHA2, GLIPR1L1, QPCT, CDK6, MFAP4, KANK2, PBK, SPIN4, ADRA2C, UBL3, SYP, TAP1, SLCO4C1, FAM110B, ANKMY2, FOXO1, VIM, LRP8, XAB2, PATL1, SERPINB6, CNR1, ADAMTS20, FYCO1, CHID1, ENTR1, TNFRSF11B, ZNF394, KCNV1, MRPL21, AMOTL2, CEP85L, ARHGAP28, AFF1, ADM, CCND1, DCAF12L1, TSC22D1, SDE2, PDZD4, MACROH2A2, BAD, MIEN1, PTK7, GDF3, F2RL1, FGF17, ACADSB, POLR1B, AIFM2, SLC35E4, DHX38, MAGED1, TGDS, MICOS13, CCDC92, MPV17L, SLFN12, UCK1, MLLT6, PALLD, SLC24A2, MLST8, PSMB8, PLPP3, NXPH2, SERINC3, MRPS26, CITED4, FRMD4A, GGCX, FAIM, RBMS1, MVK, LCK, GATA6, ZFP62, SPHK1, DMD, CARD8, RBP1, ERI2, SLIRP, ASNS, HMGB3, SEMA6D, WSCD1, SOS2, GAS7, MECR, GJA1, IDH1, CA14, ZNF708, PLEKHA7, UBALD2, TGFBR1, EDNRB, COPB1, SOX12, STK26, DACT1, BUB1B, DYNLT3, FBN2, ARHGAP23, TMEM37, TERF1, NEK7, MPHOSPH6, NSUN5, METRN, NIPSNAP3A, PODXL, TPM1, NPPC, TFAP2C, TSC22D3, COL14A1, STXBP6, DCUN1D2, BNIP1, RRP8, CDC42BPB, MMACHC, CEP43, CAV2, GOPC, PPP1R16B, TCL1B, EGR1, PHF2, CPD, LPAR6, ATCAY, FGF4, DPPA4, GYG2, GBX2, PTMS, TBL1XR1, STEAP2, NSG1, CHML, KAT2A, KLHL7, WARS1, SHISAL2B, SHISA3, NDRG1, PRDM1, TWSG1, RAD9A, FGFR2, CREM, PRRT2, EPB41L4B, WFIKKN1, PYDC1, PATZ1, FNTB, ZMAT4, ZBTB10, ZSCAN10, WDR86, RSF1, TMEM132B, RASD2, COL6A1, NFKBIB, YY1AP1, PRAG1, LRRC8A, ZNF565, ZNF436, PYCR2, GPR176, LYPD3, MRPL48, GRB2, SLC66A2, IDO1, ARAP3, CCDC50, CAV1, RPP25, SNAPC3, INPPL1, FRMD5, TAGLN2, PCDH18, HRC, CNNM2, PABIR2, GPKOW, RNF170, RILP, HSD17B12, SALL1, DPYSL2, NEFL, EEF2K, LYPLAL1, SFN, PGM2L1, HSPB1, PIK3CA, COMMD9, MMP2, GPX2, NAAA, GJA4, DCK, B3GNT7, RASSF3, NRXN1, RIPOR1, GLS, MID1, ID4, MRPL36, VWA1, ALDOA, RAMP2, CAMK2D, AMOTL1, AMIGO2, SUSD4, SNPH, SLC16A3, BDKRB2, VEPH1, SLC22A23, THY1, SKIDA1, ZIC5, PSTK, NUDT15, HGSNAT, ITGB5, GBE1, SRC, HES6, MUTYH, PPP1R21, PGM1, CTDSP1, EHMT2, ANKHD1-EIF4EBP3, GTPBP10, SRGAP2B, GNB4, CEP41, PALM, SLC7A5, POU3F1, LPAR3, CCSAP, NDUFA9, IFITM2, USP44, TDG, SHFL, EFEMP1, NECTIN3, PODXL2, MYSM1, MYO10, AZI2, ELOVL7, MSI2, CAPNS1, CDX1, SMCO4, UBE2O, ATP8B2, QTMAN, OTX2, TRIM8, TENT5B, FAM184A, GRIN2D, WNT3, IRF2BP2, MATN3, DUSP1, PM20D2, PRKCB, TOX, CAVIN3, GABRB2, BDH2, TMEM89, CORO2A, ZFAND2A, ELK3, GPRIN2, KBTBD2, GAP43, ZNF589, ESF1, ZBTB14, RAB3C, FTSJ3, EML1, BLOC1S6, MAP3K4, RPL31, TMEM198, GXYLT2, TRAF3IP2, SCNM1, ORC2, SLC10A3, FBRSL1, SMG6, TTC33, RXYLT1, NXF1, NEBL, ST6GAL2, PIP4P2, CAMTA1, SLC15A3, LRAT, COL4A6, CMKLR1, SOAT1, B3GALT5, CER1, TMEM121B, PAXIP1, COL1A2, CD59, PPM1B, LRIG3, BACE2, CNOT9, NFATC1, RPP38, TAFA5, OSTF1, TMEM200B, MAP1A, KCNE3, SOX2, SYN3, GPM6B, SSBP3, GSE1, HPS1, SH2D5, THAP7, SLC7A8, SEMA4D, SLC36A1, EOGT, CBR1, COQ8A, METTL26, TSKU, ACTN3, FN1, TRABD2A, SOX17, CKS2, ZDHHC2, MAFK, PANK2, RHOU, MGAT5B, CDCP1, CELF2, TMEM150C, SH3GLB1, MCC, ACKR3, PTH1R, ARL6IP6, KIF21B, ETFB, RCAN2, C9orf85, MRC2, MBNL3, PSEN2, PRR19, GSTA4, ALDH2, STMN3, CYP26A1, PEAK1, ANKRD34B, RAVER1, EXOC1, DDIT4L, SLITRK2, TFPI, COQ8B, TGFBR2, SPATA45, STK32A, DSP, MYCT1, GAS2L1, NUDT10, IQCB1, ST6GAL1, TEX15, ZSWIM8, WIZ, GJA5, MED16, MAPK8IP1, FGF22, FAT4, CABP1, PIK3R1, EEF2KMT, ANKRD23, VCF2, FSCN1, RUNDC3A, COX20, PRMT2IP, RRP1, SERPINB1, FURIN, TIPE1, WNK2, CARS1, REC8, PHACTR2, BHLHE40, MAPK10, LMO3, CDC42EP4, SNCAIP, PERP, ZNF391, KLF5, TBL1X, PRKAR2B, CHST9, IGFBP2, RAP2A, ZBTB38, TNRC6C, AKT2, APOBEC3G, ABCB6, FAM124A, TBX10, GANC, ZC3HAV1, CCKBR, TXNDC9, ZNF281, CCDC169-SOHLH2, KIF26A, FBLL1, ERBB2, GNG12, BAMBI, SEC61B, ITGB1BP1, PRELID1, DIPK2A, CYB5D2, SCG2, ARTN, NMNAT2, DCXR, TMEM106C, UGP2, FTL, SAP130, EIF4G3, GPC6, LBR, SPTSSB, FHIP2B, MOSPD3, TCN2, YWHAZ, FAM107B, HNF1B, HSPA1A, ING4, RNF145, RNF157, TNFAIP2, PPP1R1A, DELE1, NCR1, PPP1R14B, CORT, USP28, ZCCHC18, KIT, ANKRD1, PIAS3, PIK3CB, TMEM107, BLCAP, CHST8, PPP1R16A, PALM2AKAP2, TGIF1, RAI1, CRACR2B, DIO3, SHROOM3, TRMT61A, IRS1, ARRB1, SEZ6L2, SEMA4G, BEND4, TOE1, RASGRP2, PKN2, MAMDC2, FAM167A, TSPAN14, FBXO7, ARHGEF9, NTS, COCH, SCAMP4, STC2, NLGN4X, DDR1, HEXA, CTNNB1, ZNF518B, PITPNM2, THBS2, HIPK2, EARS2, SAMHD1, EOMES, RABEPK, SPRED3, SDHA, WAC, SURF2, S1PR3, PAM, MAN2C1, CLMB, MERTK, CALML4, TMOD1, TMEM161B, TMEM88, SEPTIN6, FAM13B, LEAP2, CGN, MAPK12, GABRA1, MARCHF5, CCL2, LHPP, RPS6KA6, CCDC167, MOSPD1, ZIC3, HAUS8, PACSIN1, MBLAC2, RND3, TGFB1, PARD6A, PCDH10, PTPRZ1, CLU, ABHD17B, DNAJC11, OAZ2, TMOD3, TENM4, PDGFB, DBR1, GRK2, TRIM71, CALN1, SERINC1, UNK, PAFAH1B3, FKBP9, FOXN3, ARMCX6, DCLK1, PALM3, ADO, ZFP36L1, TRIB2, SCRN1, BAZ1A, FUT1, NSUN6, COL4A5, USP9X, NCOA4, PNPLA8, LEFTY1, MED11, SUCLA2, KLHL8, ANXA2, FANCL, DUSP6, MAFF, TMEM260, MTRES1, CLDN11, ACOX3, TMT1A, ALCAM, ABCD1, TGFBRAP1, ZDHHC22, STOX2, ZNF628, VBP1, KATNBL1, SAMD14, SLC38A1, ITGA6, CCDC3, SPRY1, PIPOX, LRRC75A, TSPO, TSNARE1, RPS15A, FTH1, LYPD1, APOA2, CA7, GABBR1, RASSF10, SP2, HSDL2, GPRASP2, MATK, F3, ZNF135, AKNA, PLXNA2, JMJD6, GPAA1, ARHGAP40, CNN1, PHLPP2, OSBPL1A, GAL, TRAF5, DKK1, PPP1R1B, RGS14, LAMB1, MIPEP, SOHLH2, ZNF219, SALL2, TUBB4B, ANKRD24, L1CAM, CC2D1B, PLCB2, MYCN, CMTM3, GABRP, VSNL1, RGCC, NPTX1, PCBP4, NHERF2, POLR2A, FJX1, CYP1B1, EPOP, ZNF69, CFAP73, PABIR3, DMTN, PMEL, LBH, PIK3R5, GRTP1, MAGI3, GIT1, AKAP12, FGF2, JARID2, SPR, ELL2, TNS4, PGPEP1, HPCAL1, MAP2, FOXC1, EVA1B, KCTD2, ECHDC1, CGNL1, CFLAR, ZNF682, MICB, NEFM, UBE2B, CCN2, MICU1, ATP6V0A2, PHC2, TMEM123, MXD4, CERCAM, GRIK2, SLC39A14, BTG2, PLEKHG2, MARVELD3, ITGA5, ZMYM3, ARSL, RCOR3, MACROH2A1, FOXJ1, NUCB2, CDCA7L, ZNF550, NOCT, CDC42EP2, HHLA1, TRIM17, MAPRE3, SEC22A, GDAP1, PEA15, MMP14, DHRS3, PRR13, TEK, UNC5B, SFRP1, EPS8L1, PMPCA, FZD7, COLEC12, OVCA2, CLMP, COL2A1, TCFL5, PLSCR3, LEFTY2, SLC22A3, CTR9, GNAS, CACHD1, PHC1, CLDN4, SLC2A12, SLAIN2, SULT1C4, VAT1L, PRKG1, THBD, EPHX1, ITPKB, SETD7, SIX3, CCDC82, MAGI1, FBLN2, VAMP3, OLFML3, UST, PPP1R11, HMOX1, IFIT1, C1orf35, EPPK1, TRIM25, MTIF3, EMP2, MVD, CDKN3, TRIM38, SALL3, CXCL14, ZDHHC14, ZACN, P2RY1, CDK2AP2, ARHGAP29, STK24, CYB5R4, ULK2, SHLD1, ZKSCAN2, ATP2A3, SREK1IP1, ZNF878, CYB5R5, TRIM24, NPAP1, SDC2, CATSPERQ, ACTMAP, RHBDD1, RBM14-RBM4, KIFC2, LRRTM4, ZMIZ1, MMP15, APBA3, MT1G, COL13A1, FERMT2, FAT3, PHKG2, NODAL, SHB, SPATA2L, HEG1, ZWINT, KCNK5, ID3, USP3, RASGRF2, DKK4, RB1, RHBDF1, NIN, TYRO3, PLOD2, SELENOP, MAGED2, DHCR24, MNMIP1, BICDL1, VPS36, KIF5A, MYCBP, RPRML, PIM2, PCNX2, JMJD1C, DUT, ZBTB44, KLF8, MYADM, ZNF880, C6orf132, SERPINB9, PCOLCE, FASTK, GPR37, CAPRIN2, TBC1D2, RCBTB2, NPTX2, HTRA2, XPA, CALB1, QSER1, RAP1A, MAP1B, FYTTD1, ASAP2, COL6A2, FAM8A1, RHOB, SORL1, RAB38, ERRFI1, RAB17, LIN7A, MN1, PANK4, KLHL27, HTR1D, TCP11L1, HCN4, MPC2, NIBAN1, FZD5, VAMP2, NECTIN1, ZNF860, CNTN1, SEPTIN3, SCG5, NAA10, MT1X, WNT8A, EIF2AK4, LAMA4, DAB1, MMP16, GMPR, LFNG, TCF12, RHOC, FNDC3A, BUB1, TMEM47, KLKB1, CPOX, TBL2, MAP3K12, GCNT1, PPP1R9B, GATM, CDH2, TPRG1L, VANGL1, MT1F, PINK1, LRRN2, CCDC28A, NR3C1, ATXN7L2, LRRC3, SYNGR3, TMEM259, ADCY5, DGKK, DTNBP1, PPP1R3B, IER2, EPB41L3, ELAVL2, RAB30, ROR2, PDGFRB, MAN1A1, HECW2, PSMC4, STRBP, SERAC1, LRRC41, TBC1D5, FHIP1A, ANKRD13D, BMP4, MEIS3, PLAAT3, NTN1, PDHB, SEMA5A, VMA22, TCF4, CDK14, ENO2, BMPR2, S100A6, CPEB4, RDH5, ITPR2, MEGF10, DDX25, PKDCC, CGREF1, SLC3A2, SYNPO2, DYNC2I1, NUP42, FRZB, GPR75-ASB3, NENF, RGS17, RTKN, PDCL3, ASPM, GAL3ST3, SOCS2, GSC, SLC19A3, PCOLCE2, ID1, NHLH2, KEL, GPM6A, GLIPR2, C16orf54, DDAH2, CLIP2, LZIC, PDE5A, PARP4, GNAO1, GFPT2, TNFRSF8, ZNF385D, LPAR4, ZNF280C, ELF1, FASTKD4, SYT1, CCDC184, TNFSF11, CENPE, CRB2, POLR3G, ARC, TP53I11, NR5A2, GALNT14, FOXA2, LIMS1, MACC1, CSRNP1, PCSK9, KDM4A, PAQR5, ERLN, ANKRD13A, ARL4D, PMEPA1, CACNB3, TBX6, KMT5C, ECHDC3, SLC38A4, ZMYND8, SAYSD1, STRIP2, ADAMTS15, SLC2A6, SERPINE2, AHCYL1, SIK1, LIFR, FLRT3, AASS, TP53INP1, TSLIG3B, RRP9, FBXW9, RIOK3, ARL2BP, EFEMP2, HAS2, APCDD1, PRTG, ARPIN-AP3S2, AKAP1, HSPA2, POLDIP3, ACSL4, SLC29A1, AP4M1, ACAP1, SOD3, KDM7A, TSPAN13, GTPBP3, ITPK1, BNC2, ZNF428, NDUFS8, GNPDA2, NEDD1, EFNB1, CPT1A, OSBPL5, USB1, VSIG10, B3GALNT1, ADAM19, IFIT2, TUBB2A, GADD45B, MID1IP1, SLC25A24, BCAN, TUBB2B, FAM111B, SLC7A11, RABGAP1L, TTC9, APOBEC3B, PPP4R3B, SUCLG1, MYLIP, ST20-MTHFS, TMPRSS11E, PPM1K, PRLR, TCF7, MARCHF11, NFASC, KCNH5, GLB1L3, FKBPL, DUSP26, EML3, MGA, ADAMTS19, PAN2, RASL12, NRTN, OAT, MTERF3, OLFM1, RPS18, POLR1G, FBXO44, C6orf141, SH2D3A, JRKL, BCL2L11, APLNR, TTYH1, TUSC1, ID2, MYL9, ATP5MC2, FAM135A, CUZD1, PIGO, TRANK1, MRPL39, DSEL, DEK, USP51, TMPRSS2, NRIP1, RUNX1, USP27X, CCNH, PAK4, IGF2BP3, SEPHS1, TNFRSF19, CCDC90B, IMPDH1, SNX7, ZNF578, MCU, DOK1, GCDH, CASP3, PTDSS2, CCNG1, NOSIP, MESP1, TBX3, SNORC, EXPH5, ELL, ATP2B4, PDGFRA, CTTNBP2, BMERB1, SP8, FAM89A, SIX4, MIOS, INKA2, BEND5, TFDP2, PLXNA4, DYM, ATP8A1, TFE3, CNTROB, DCAF5, TAF15, SEMA4B, PRRX2, SMPDL3B, NATD1, EIF4EBP1, DYRK1B, GATA4, ULK3, SERPINF1, TOP1MT, PUS7, VENTX, ZNF600, COG8, EEF1B2, MIMS2, KRT18, ENC1, PXYLP1, TIGD4, RNF152, COL5A2, ALG12, VEZF1, CAPN6, ATP5MK, RBBP7, SLC66A1, PADI2, FADS1, ARPC1B, TNRC18, SLC38A10, ZNF792, BCL6B, CLVS2, CLOCK, ASB13, ADCY9, IL17RD, TCEAL9, EIF3A, PDLIM2, RNF122, LZTS1, MED24, PPP2R2C, KCTD15, SLC25A44, ADAT2, GFOD1, P3H2, ZNF800, SLC1A5, VWF, BNIP3, EPHA4, INCA1, MPP2, FGFR1, ZNF483, TMEM106B, MGAT4C, THAP9, HERC3, SEPTIN9, NUDCD1, SULF2, ACBD6, TRIM34, IGSF9B, KBTBD8, LAMTOR2, ANXA5, AURKA, PLEKHG3, DENND6A, RMDN3, LAPTM4A, FGFRL1, GRHL2, NCOA6, CXCR4, CD24, POLR3B, C6orf52, SLC35D2
Column: 41467_2017_1203_MOESM7_ESM.xlsx-Gene_Set_A_2081-List_of_gene_set_A
Caption: *SP5 peaks near FOXA2 and SOX17 were called at a lower confidence (p < 10−**4**)  Supplementary Data 4

Genes (1000): PCDH1, RASGEF1B, VENTX, SDHA, SLC7A5, TENT5B, VSNL1, GPM6A, GCDH, TRPC4, DTWD2, ZNF428, PPP1R16A, UBE2L6, DPYSL3, ABTB3, FAM184A, COL4A6, NPAP1, SLC24A2, UGP2, SHROOM3, ATP5MK, FGFR3, USP3, CASP3, ZSCAN10, PSKH2, SLC22A23, TMEM158, IFIT1, IDO1, EPOP, CAMK2D, MN1, SALL1, JUND, TTC39C, MARS2, SALL3, PRMT2IP, SLC7A8, HES3, ULK3, H1-0, ENTREP1, MAZ, SEC61B, SCRN1, ZNF280C, TCHP, MLLT6, NHLH2, SLC5A9, TMEM151B, CREM, LRRC8A, IL17RD, FZD4, USP51, CALN1, MCC, ZC3HAV1, CLIP2, KCNH5, SNCAIP, ALDOA, RGS17, RASGRP2, CCDC24, CDC42EP2, CAMKV, ACTA1, FANCL, TSPAN12, FAM111B, AHCYL1, RABGAP1L, C6orf132, DGKK, CLU, CERCAM, JARID2, CEMIP2, GPC6, CST1, ZNF611, KCNJ2, ZBTB42, FAT3, PRDM1, TAGLN, CCSAP, CHRDL1, B3GALT1, TBL2, ID3, CEP55, VSIG10, HES1, CCPG1, EVA1B, FAM167A, ZNF135, TM2D3, NEFL, C6orf141, GABRP, CCND1, CXCR4, S1PR3, SIX3, NRARP, TTC3, NIPA1, ZNF775, ZMYM3, SNX16, PAK4, FZD7, HSPG2, ATL2, CLDN4, TBX10, CER1, MAP1A, PITX2, SERPINE2, CDC42EP1, RAPGEF5, WNT3, PRTG, PUS7, IL13RA1, ID2, ABCG2, RASSF3, SEMA6D, MYORG, ARHGAP28, SLC16A3, SOX17, FAM124A, COL2A1, KDM2B, SEZ6L2, UNC13A, PLOD2, GPR75-ASB3, ERBB2, TRIM34, PITPNM2, PLXNA2, BMPR2, FBXO44, NPTX1, PRRT2, OSBPL10, TNS4, CDX1, RND3, MACROH2A2, FBN2, ITGA6, LRRN1, WSCD1, GPM6B, DNMT3B, IL33, NPTX2, EML1, IER2, KIF26A, ADAMTS19, EFS, MMP17, THBS2, SCG2, FOXA2, COL6A2, MYC, TNRC6C, ST6GAL1, ZMAT4, NCOA4, SFN, GATA4, PIK3R1, PVR, SRSF12, COPB2, NMNAT2, TMEM123, FSCN1, CD59, TBC1D9, REEP4, MTCL3, KIT, RXYLT1, NKD1, LEFTY2, KDSR, GEMIN8, SLC38A1, GAP43, GNB4, DMTN, FOXJ1, SRSF8, SLITRK2, SEMA4G, THY1, ABCD1, EPHA2, POLD4, THBD, RPL22L1, NCOA6, HTR7, PCDH20, ATG9A, SORT1, PLA2G3, TNFAIP2, BBS7, P3H2, RASSF10, CLEC16A, UBE2O, USP9X, EXPH5, AZI2, CNGA4, HTR3A, SPCS3, NTN1, RBIS, SERPINB1, ACTN3, LEFTY1, SLC35D2, SOX3, SERPINB9, ITPR2, ARRB1, JPH4, TCF7L1, ARL6IP6, TMPRSS11E, PGS1, RASD2, NOCT, CPT1A, CCKBR, IGSF21, PLCB2, GRIA4, KCNE3, ID4, KDM7A, CCDC169-SOHLH2, TRIM71, RUNX1, CLDN11, P2RY1, BDKRB2, MOB3B, ZNF436, VMA22, ACHE, NIBAN1, CLVS2, KITLG, KCNV1, FAM171B, PLAAT3, SLC25A44, QTMAN, PIP4P2, NXF1, SLC7A2, CAVIN3, PDZD4, INPPL1, YWHAG, XAB2, PRPS1, EOMES, PDGFRA, SULF2, MOSPD1, GUCY1B1, ZNF235, INCA1, MFGE8, EOGT, LPAR3, SLC7A11, BEND4, AHNAK, BHLHE40, HGSNAT, PMEL, ACSL4, HCN4, NTS, TBC1D4, ANKRD34B, SIPA1L2, EPHA4, ARL4C, AHDC1, CA2, WLS, TUBB2B, PKDCC, SEPTIN3, GJC1, CD24, LAMA4, SLC22A3, PCOLCE2, DKK1, PAXIP1, ITGA5, MYADM, LRIG3, CFLAR, GLB1, MAGI3, SEMA6A, REST, SYNPO2, GRHL2, PAN2, FGFR1, TRIM36, RNF122, LHFPL6, PINK1, RAVER1, DPYSL2, TBC1D2, PXYLP1, TRABD2A, SH3GLB1, ATP2B4, ZFP36L1, GMPR, ST6GAL2, PMVK, SCAMP5, TRANK1, SKIDA1, OLFM1, SLFN13, HHEX, MYL9, LRP10, CACNG8, B3GNT7, LIN7A, NIN, MSX2, NFKBIA, TERF1, COLEC12, MIXL1, ROR2, FRMD5, GSC, ETV1, PALM2AKAP2, ACADSB, ZSCAN2, PREX1, SOD3, ZNF708, TCF7, ACAP1, MAOA, CORT, TRIB1, LZIC, RET, ABCA1, PPP1R1A, KIFC2, FOXB1, PRSS1, DHX38, ARSL, ADAMTS1, AMOTL2, OAT, OTX2, ZNF219, PTK7, FGFBP3, ARHGAP23, ABHD17B, LYPD1, USP44, DUSP10, FLRT3, MBNL3, MFAP3L, DHRS7B, HPDL, TTPAL, SOX2, CCDC3, FBRSL1, SLC40A1, DIDO1, CCDC92, SYT2, FGFR2, PDLIM7, GPRIN2, SYT13, ADRA2B, LRFN5, PPM1B, TNFRSF11B, AXIN2, SP8, RARRES2, STXBP6, PIK3CB, MED16, TAGLN2, PDZRN3, UNC5D, PIK3R5, RPRML, HSPA2, FGF2, RDH5, CCDC141, G6PD, PHLPP2, WASHC3, FAM110C, LYPLAL1, HMOX1, FN1, PHF10, SP5, ANKHD1-EIF4EBP3, KBTBD8, SPATA2L, SCNM1, IFITM1, PODXL, KIFC3, RAB11FIP4, TMEM154, ATP1A3, USB1, PAQR5, BAZ1A, SLC7A3, TES, SYNE2, MED24, TNFRSF19, SYN3, RAP2A, GFOD1, ELL2, TMEM47, AKNA, TAFA4, ARHGEF10L, MSX1, DSEL, NR2C2AP, RESF1, JADE1, RAB18, GDF3, THAP7, GANC, CHST8, CYB5D2, GDPD2, ZACN, E2F1, NFATC1, ERRFI1, NUDT15, ANP32B, PGM1, LPAR4, ADCY5, LINGO1, BCAN, OSBPL1A, N4BP3, TIPARP, ARHGAP29, SHB, ZNF578, WNT8A, RUSF1, WARS1, KBTBD2, ITPK1, FGF4, GPRASP2, SMAD6, FAM110B, RASGRF2, SHISAL2B, BCAR3, TRIB2, GALNT14, S100A6, ZNF792, DUSP6, ST20-MTHFS, NSG1, STK26, TSPO, PDE5A, EPB41L4B, BCOR, SEMA5A, DLC1, LCK, ARHGAP1, FADD, KLF8, GRIN2D, CYP1B1, APOBEC3G, SAP30, EFNB1, MARCHF11, MAGED1, CALCR, FAM20A, TRIML2, HERC3, CRB2, IFITM3, AKT2, HHLA1, RHBDF1, ZNF385D, EXOC7, AGO4, CLMP, ITPRIPL2, BICDL1, PRKD3, GOPC, ATP1A2, RBM14-RBM4, CNTNAP2, FOXC1, JUN, B3GALT5, TBL1X, CA7, TMEM115, TSKU, PLAAT5, F2RL1, MEIS3, MMP2, TRIM17, CENPE, PCDH18, SLC25A24, DIO3, GRIK2, EFEMP1, DACT1, DUSP4, PALM3, VANGL1, PCSK9, ACSS2, NTHL1, DCAF5, ELAVL2, KIF7, TRIOBP, ANXA2, ADM, CDK14, PPM1K, DUT, NACC2, SETD7, FOXA1, CHGA, CABP1, ZNF550, ANKRD33B, PLPP3, RAI1, GJA5, ULK2, PTPRM, PNRC1, CLDN3, RHOU, RAB27A, HAS3, ORC2, SUCLA2, MICU1, LRP8, GPR37, CUZD1, GATA6, PAM, ARHGAP24, LHX1, DPH7, IGFBP2, VEPH1, PABIR1, TRMT9B, SAMD3, NEBL, NFASC, RNF19A, MAP3K4, NABP2, VWA1, EIF5B, ATXN7L2, DSP, MRPL39, NRIP1, DHRS3, RBP1, GNAL, ANKRD6, KRT8, SLC39A8, ENC1, KCNG1, BNC2, GPR27, PRDM14, CALB1, APCDD1, TGFB1, KEL, VCAN, SFRP1, PDE4B, BMP2, SAMHD1, LHFPL4, RHOBTB3, ING4, LSS, FAT4, CNNM2, ZNF589, KRT19, QPCT, TP53INP2, PBK, FOXO1, PRKAR2B, SP6, COL13A1, SHISA2, GAD1, PHLDB2, RGMB, ZDHHC22, MEGF10, GPR151, JMJD1C, CDCA7L, CDH11, CAPRIN2, SEH1L, ARAP3, AMOTL1, NXPH2, CTTNBP2, ROR1, KLHL27, IQSEC2, AASS, CXCL14, KANK2, IER3, RGCC, SLCO4C1, SEMA4D, TP53I11, GNAS, CDA, EVX1, VAMP8, HAPLN3, FURIN, KAT7, NXN, LRRC41, FTSJ3, CTH, ZBTB14, GLIPR1L1, MANEA, MATN3, PLEKHG3, NODAL, PPP1R3B, PPFIBP2, SALL2, LRIG1, MAP2, MFAP4, PRODH, TRIM24, TCP11L1, FAM89A, FZD5, KLHL7, TNFSF11, CAMKK2, SEPTIN9, RIMS4, LAMB1, TBX3, SERPINE1, AKAP1, CNR1, LRRC3, JAKMIP1, SURF2, TMEM37, RHOC, DEK, NATD1, TGDS, NR5A2, PHACTR2, FAM174B, AURKA, GAL, BACE2, CNMD, EPHB3, TMEM38B, PEBP1, BTBD17, FYTTD1, TFPI, PIPOX, LIFR, PCDH7, PRKCB, ANKRD13B, SPATA16, HOMEZ, ID1, GCNT1, COCH, ZNF516, COL14A1, PERP, FBLN2, KLHDC7A, PCYOX1, SLC47A1, MRC2, GABRB2, LRAT, VWF, TCP11L2, HEBP2, FHIP1A, KCNG3, SNAPC4, CGNL1, HEG1, POLR3G, ZNF398, CDK6, PCDH10, FRMD4A, PDE1B, SMCO4, GIT1, RNF145, COX20, DKK4, MYCT1, PARP4, LOC728743, ETS1, DCLK1, NTN4, PPP1R14B, EARS2, SHISA3, COL6A1, TNRC18, METTL27, TAF15, CD1D, ARHGEF26, ZDHHC2, SVIL, FLRT2, FOXP1, CYP26A1, LBR, FAM222A, ANKRD1, RHBDD1, ASPM, THAP9, FKBP14, CCDC184, CRABP2, RIPOR2, MAPK8IP1, PMEPA1, YWHAZ, ZNF391, MID1IP1, ARHGEF3, APLNR, FOXD3, TMEM132B, EPHX1, KCNK5, TLN2, CD9, NKX1-2, GLS, BOLA1, PDK1, SHANK2, GSTO1, DUSP26, BAHD1, PTH1R, SGTA, ITPKB, KLF5, VWA8, BAHCC1, ZNF600, INPP5D, MAN1A1, SDHAF1, ZBTB10, PRLR, TWSG1, GDAP1, GRM4, EIF2AK4, NIPSNAP3A, DMD, MYCN, DDR1, FNDC3A, STK16, BTG2, EPHB1, SLC3A2, ADAMTS8, IFIT2, SLC36A1, TENM4, ELFN1, PADI2, CAV1, IVNS1ABP, AGPAT3, COL1A2, ARHGAP40, GJA4, PPP4R3B, EIF5A2, PRAG1, DNAJC11, ARC, FST, ATCAY, MACROH2A1, TTC39B, S100Z, LZTS1, MAP1B, RAMP1, TMT1A, GAL3ST3, FASTK, ATF7IP2, SPTSSB, ATP2A3, RTL8A, ADCY1, TCEAL9, ACKR3, SOX12, SANBR, RAB20, TMEM107, TSPAN18, CEP41, TSPEAR, ZNF483, PIM2, FLNC, VAT1L, SOS2, KRT18, IRF2BP2, PEA15, MERTK, CTNNB1, TMEM150C, ADAMTS18, MAML3, POU3F1, TUBB2A, IFT70A, GPR176, C18orf21, ALDH3A2, TSHZ3, CORO2A, NRXN1, CDH2, SYNGAP1, EFNA5, TBXT, ZMYND8, ADAM19, RILP, ENSA, FZD8, SLC38A4, RFLNB, TFDP2, BAD, MYCBP, FNTB, B9D1, AMIGO2, SYP, SPRY2, IFI16, TRAF5, MMP16, LRRN2, ESF1, SPART, HAS2, PSMC4, YAF2, FGF17, TRAF3IP2, DAB1, KIF21B, ARL4D, ZIC3, PWWP2A, MOBP, GJA1, PCBP4, COL5A2, DYM, EPB41L3, MAMDC2, ZCCHC18, GADD45B, SLC29A1, LMNB1, SLC1A3, MID1, SLIT2, DIPK2A, TNC, EPPK1, RHOB, REC8, EGR1, CCR7, INHBE, MXD4, ZNF518B, BAMBI
Column: 41467_2017_1203_MOESM7_ESM.xlsx-Gene_Set_B_1045-List_of_gene_set_B
Caption: *SP5 peaks near FOXA2 and SOX17 were called at a lower confidence (p < 10−**4**)  Supplementary Data 4

Paper: PMC5647328 (part 1 of 2)
